Paper: PMC9036134 (part 17 of 32)
Gene lists read by software from the paper's tables and supplementary files (Rummagene). Names were converted to human gene symbols, whatever the organism studied; row order is not kept.

Column: mmc6.xlsx-TableS5-Unnamed_353
Caption: with increased granularity. We performed MEGENA on the transcriptomic data corresponding to each sex (**Tables S5**)  Table S5. Female ferrets: MEGENA network module composition, related to Figure 4
Genes (50): AKAP19, AKAP5, ANKRD65, ASB7, ASPG, C3AR1, CD34, CDCA5, CHAC1, DMPK, FARP1, FLYWCH1, HACE1, HCRTR1, HOMEZ, LECT2, LEMD3, MAP10, MAP6D1, MDGA1, MLNR, PDZD9, PGBD5, PNMA6A, PRKCG, RIN1, RNF150, RNMT, SBK1, SCN2B, SLC23A2, SLC25A41, SLC4A9, SLC5A2, SSTR4, SYNE4, SYNGAP1, TBC1D19, THAP10, TMEM220, TMEM278, TMEM54, TP53TG5, TSPEAR, VWA1, WWOX, ZFTA, ZNF365, ZNF385C, ZNF554

Column: mmc6.xlsx-TableS5-Unnamed_354
Caption: with increased granularity. We performed MEGENA on the transcriptomic data corresponding to each sex (**Tables S5**)  Table S5. Female ferrets: MEGENA network module composition, related to Figure 4
Genes (28): ABCB8, AKAP14, AP4M1, ARHGEF19, COL15A1, CRLF1, CRTC1, DNMBP, GDF9, GOT1L1, GPR52, GPRASP3, HPS4, LIPF, MBNL3, MIGA2, NCDN, NOC4L, PCDHGA6, PEX11G, SMURF1, SMYD4, SNAP47, TTC28, TTLL4, WDR64, ZMYND12, ZSCAN16

Column: mmc6.xlsx-TableS5-Unnamed_355
Caption: with increased granularity. We performed MEGENA on the transcriptomic data corresponding to each sex (**Tables S5**)  Table S5. Female ferrets: MEGENA network module composition, related to Figure 4
Genes (8): APCDD1, C1orf159, FANCM, INHBB, MANEAL, PEAR1, PLEKHA4, TNIP2

Column: mmc6.xlsx-TableS5-Unnamed_356
Caption: with increased granularity. We performed MEGENA on the transcriptomic data corresponding to each sex (**Tables S5**)  Table S5. Female ferrets: MEGENA network module composition, related to Figure 4
Genes (32): ACOD1, ADRA1B, AIRIM, ASRGL1, BST1, CCRL2, CD274, CLEC2A, CSF3R, CYP11A1, ELL2, ERI3, KCNJ2, KCNS3, MEFV, PGS1, PLEKHG6, PLSCR4, PPM1N, PRDM1, PTK7, PTPN1, RHEBL1, SEMA7A, SGMS2, SPATS2L, SVEP1, TIAM2, TRIM14, VPS36, ZBTB14, ZBTB16

Column: mmc6.xlsx-TableS5-Unnamed_357
Caption: with increased granularity. We performed MEGENA on the transcriptomic data corresponding to each sex (**Tables S5**)  Table S5. Female ferrets: MEGENA network module composition, related to Figure 4
Genes (51): ABCA1, ARRDC4, CCK, CEP63, CERT1, CISD3, CREM, CYLD, DCUN1D2, FEM1C, FRMD4A, GPATCH2L, GPR107, HMGCR, IFNAR1, IFNAR2, KIAA1191, KIF1B, KIF24, MCU, MEGF9, MOCOS, MTF1, MXD1, NEK1, NOTCH2, PAAF1, PANK3, PLCD1, PPM1J, RNF24, RSPRY1, RUNX2, SEC23IP, SMCR8, SNX27, SSH2, SWT1, TGOLN2, TIMM17B, TMEM154, TOP3A, TRAF6, TUFT1, UBQLN1, XRCC2, YRDC, YTHDF3, YY1, ZNF217, ZNF274

Column: mmc6.xlsx-TableS5-Unnamed_358
Caption: with increased granularity. We performed MEGENA on the transcriptomic data corresponding to each sex (**Tables S5**)  Table S5. Female ferrets: MEGENA network module composition, related to Figure 4
Genes (62): AFG3L2, AGPAT2, APBB1IP, ATF6, ATIC, BCL6, BRD7, CHST11, CHST13, CPAMD8, CSF2RB, CYP4F22, DHODH, EAF1, ELL, FGFR3, FOSL2, FUCA1, GAS7, GNPTG, HADH, HBP1, KIFBP, LASP1, LCP2, LEO1, LIMK2, LITAF, LONRF3, MAGED2, MBD6, MED17, METTL13, MYADM, NADK, NIT1, NUDT19, PELI2, PPP1R3B, PPP2R5C, PPP4R1, PRR3, PSPH, RARA, RBM17, RBMS2, RFXAP, RRAGA, SAMD1, SEC14L1, SEC24D, SERINC2, SIPA1L1, SLC26A8, SLC2A1, SLC6A6, SORBS3, SORL1, TASP1, TUT7, USP10, XPO6

Column: mmc6.xlsx-TableS5-Unnamed_359
Caption: with increased granularity. We performed MEGENA on the transcriptomic data corresponding to each sex (**Tables S5**)  Table S5. Female ferrets: MEGENA network module composition, related to Figure 4
Genes (38): ALKBH3, ATP6V0A1, C10orf90, CPEB4, DCTN4, DENND5A, EBP, EOGT, ESD, FAM199X, FHAD1, GCNT2, HERC3, IL1RAP, IL1RN, IQGAP1, KATNAL1, KIAA0232, KRT8, LBR, LRRFIP1, LY6G6C, MILR1, NUMB, NUP98, OPA1, PDCD6IP, PDZD2, PICK1, R3HCC1, SMAP2, SNX19, SPPL3, STK10, TMEM106A, TREM2, UBR3, WDFY3

Column: mmc6.xlsx-TableS5-Unnamed_360
Caption: with increased granularity. We performed MEGENA on the transcriptomic data corresponding to each sex (**Tables S5**)  Table S5. Female ferrets: MEGENA network module composition, related to Figure 4
Genes (10): AUH, C19orf38, MGST1, NUDT8, PTPRN2, PXYLP1, S100A4, S100A8, SERPINB10, ZNHIT6

Column: mmc6.xlsx-TableS5-Unnamed_361
Caption: with increased granularity. We performed MEGENA on the transcriptomic data corresponding to each sex (**Tables S5**)  Table S5. Female ferrets: MEGENA network module composition, related to Figure 4
Genes (31): AP1M1, ATP1A1, CCDC34, CCR1, DDX20, FBXO28, FGR, FSTL3, GPR35, HAUS3, METTL16, MRPL40, MTMR14, MYO1F, NCF1, NFE2, NR1H2, PARP2, PCBP3, PRKAG1, PRPF4, RASGRP4, SLC25A11, SLC9A6, STAT5B, SYNGR2, TNFRSF1B, TSLIG3C, UBAP1, UTP6, VSIR

Column: mmc6.xlsx-TableS5-Unnamed_362
Caption: with increased granularity. We performed MEGENA on the transcriptomic data corresponding to each sex (**Tables S5**)  Table S5. Female ferrets: MEGENA network module composition, related to Figure 4
Genes (25): ANXA1, ATG12, BCL2L15, CACNA2D4, CCDC150, CCDC32, CDC23, CMTM7, CPSF4, GLIPR2, GNAI3, GNB2, HCK, HNRNPH2, HTATIP2, INTU, LAMTOR2, NEU3, NFAM1, NUDT3, PLEKHO1, RHOG, SERTAD3, UPP1, VASP

Column: mmc6.xlsx-TableS5-Unnamed_363
Caption: with increased granularity. We performed MEGENA on the transcriptomic data corresponding to each sex (**Tables S5**)  Table S5. Female ferrets: MEGENA network module composition, related to Figure 4
Genes (9): ACTB, DNHD1, FHL3, KIF20A, NAPB, PPP3CC, RALBP1, SELP, SMC6

Column: mmc6.xlsx-TableS5-Unnamed_364
Caption: with increased granularity. We performed MEGENA on the transcriptomic data corresponding to each sex (**Tables S5**)  Table S5. Female ferrets: MEGENA network module composition, related to Figure 4
Genes (33): ASAH1, ATOSB, ATP6AP1, ATP6V1B2, C5AR1, CAT, CD82, CLEC5A, CSF2RA, CXCR2, FAM20C, FSAF1, GRN, LPIN2, MISP, NINJ1, OSBPL6, PDLIM4, PFKP, RNASE6, RP2, SEL1L3, SLC2A6, SLC3A2, SLC46A1, SLITRK2, TAF15, TDG, TLR4, TMEM51, TSEN34, TTYH3, ZBBX

Column: mmc6.xlsx-TableS5-Unnamed_365
Caption: with increased granularity. We performed MEGENA on the transcriptomic data corresponding to each sex (**Tables S5**)  Table S5. Female ferrets: MEGENA network module composition, related to Figure 4
Genes (8): ATP6V0C, COMT, MTIF3, PDE4A, SCNM1, TMEM183A, ZNF134, ZNF41

Column: mmc6.xlsx-TableS5-Unnamed_366
Caption: with increased granularity. We performed MEGENA on the transcriptomic data corresponding to each sex (**Tables S5**)  Table S5. Female ferrets: MEGENA network module composition, related to Figure 4
Genes (16): AACS, ADGRE1, AVL9, BTBD10, C1RL, CHPT1, DFFA, FNIP1, HSPA2, IFNGR2, LPCAT2, PSTPIP2, RAB39A, RCC1L, SLC19A3, TIMMDC1

Column: mmc6.xlsx-TableS5-Unnamed_367
Caption: with increased granularity. We performed MEGENA on the transcriptomic data corresponding to each sex (**Tables S5**)  Table S5. Female ferrets: MEGENA network module composition, related to Figure 4
Genes (11): DGAT2, FGGY, LCP1, LDLRAD3, MAPK3, PXN, SCN1B, SCRN3, SNRNP35, TSPAN14, ZGRF1

Column: mmc6.xlsx-TableS5-Unnamed_368
Caption: with increased granularity. We performed MEGENA on the transcriptomic data corresponding to each sex (**Tables S5**)  Table S5. Female ferrets: MEGENA network module composition, related to Figure 4
Genes (22): ACSS1, ANXA4, ARFGAP3, C11orf24, C20orf96, CEACAM18, CHI3L1, KCNQ1, LTF, NEO1, PHLDB3, PNP, RAB3D, SETMAR, SPTLC2, THY1, TMEM170B, TSTD1, TXLNG, WDR89, XDH, ZNF829

Column: mmc6.xlsx-TableS5-Unnamed_369
Caption: with increased granularity. We performed MEGENA on the transcriptomic data corresponding to each sex (**Tables S5**)  Table S5. Female ferrets: MEGENA network module composition, related to Figure 4
Genes (35): AKTIP, API5, BPNT1, CBX5, CEP57, DDX1, DHX29, EIF2B3, ELP2, EXO5, GRAMD1C, HEATR3, ITGB2, KLHL15, LCA5, MAP2K2, MBIP, NKIRAS2, ORC3, POLR2B, PRSS36, PSIP1, PUS3, PXMP4, QSER1, RARS2, RWDD2B, SGCB, SPATA7, TOGARAM1, TPM1, UTP23, WDR75, ZFP2, ZNF576

Column: mmc6.xlsx-TableS5-Unnamed_370
Caption: with increased granularity. We performed MEGENA on the transcriptomic data corresponding to each sex (**Tables S5**)  Table S5. Female ferrets: MEGENA network module composition, related to Figure 4
Genes (24): ANAPC4, CANT1, CCDC146, CSE1L, DNAL4, DTX2, GDPD1, HDAC5, HMGN4, HSPA9, LRTM3, ORAI3, PPP1R9B, PRKAB1, SAG, SAXO6, SLC16A4, SMC4, SRSF12, STOX1, TARS1, TOPBP1, VEZT, WNT4

Column: mmc6.xlsx-TableS5-Unnamed_371
Caption: with increased granularity. We performed MEGENA on the transcriptomic data corresponding to each sex (**Tables S5**)  Table S5. Female ferrets: MEGENA network module composition, related to Figure 4
Genes (22): C6orf136, CCPG1, CERS2, DXO, EFCAB14, IL18R1, IL36G, INSL6, KBTBD12, LRRK2, NR2E1, PLD1, PRKAG2, RAB2A, RASSF3, RCBTB2, RMDN3, STEAP4, STK38L, TAF3, TOM1L1, ZNF362

Column: mmc6.xlsx-TableS5-Unnamed_372
Caption: with increased granularity. We performed MEGENA on the transcriptomic data corresponding to each sex (**Tables S5**)  Table S5. Female ferrets: MEGENA network module composition, related to Figure 4
Genes (23): CABCOCO1, CCNJL, CENPW, DUSP1, ERGIC1, FAM47E-STBD1, FAM78B, GRINA, IL18, KLHL2, LDAF1, LPIN1, LRRN2, MMP27, ORAI2, OSCAR, PAQR7, PM20D1, RDH10, RUFY4, S100A2, TIMM21, TMEM44

Column: mmc6.xlsx-TableS5-Unnamed_373
Caption: with increased granularity. We performed MEGENA on the transcriptomic data corresponding to each sex (**Tables S5**)  Table S5. Female ferrets: MEGENA network module composition, related to Figure 4
Genes (13): ADIPOR1, AP2B1, DAZAP2, DNAJC6, IGF2BP2, MYCT1, PDE3A, PSD3, PSME4, RB1, SRI, UBE2H, WDR26

Column: mmc6.xlsx-TableS5-Unnamed_374
Caption: with increased granularity. We performed MEGENA on the transcriptomic data corresponding to each sex (**Tables S5**)  Table S5. Female ferrets: MEGENA network module composition, related to Figure 4
Genes (22): ADA, ALG3, ANKRD34C, ANO10, CD177, CEBPE, CP, CPNE3, CSTA, CTSG, FAAP24, GPR137C, MPO, NCF4, NUP43, PGLYRP1, PNKP, ROGDI, S100A12, SEPTIN5, SERPINB1, TSNAXIP1

Column: mmc6.xlsx-TableS5-Unnamed_375
Caption: with increased granularity. We performed MEGENA on the transcriptomic data corresponding to each sex (**Tables S5**)  Table S5. Female ferrets: MEGENA network module composition, related to Figure 4
Genes (10): ALOX5, C3, DACH1, GPI, NIN, NUP93, PADI4, PHACTR3, RFLNB, TESK2

Column: mmc6.xlsx-TableS5-Unnamed_376
Caption: with increased granularity. We performed MEGENA on the transcriptomic data corresponding to each sex (**Tables S5**)  Table S5. Female ferrets: MEGENA network module composition, related to Figure 4
Genes (10): AK3, BOC, CCL24, CHIT1, ENPP2, LIPG, PGCKA1, TNS2, TPPP3, VAT1

Column: mmc6.xlsx-TableS5-Unnamed_377
Caption: with increased granularity. We performed MEGENA on the transcriptomic data corresponding to each sex (**Tables S5**)  Table S5. Female ferrets: MEGENA network module composition, related to Figure 4
Genes (11): AHNAK, ATRN, C1orf50, CENPI, CPLANE1, CTNND1, MYO5A, NPC1, PAM, PTGFRN, SLC16A14

Column: mmc6.xlsx-TableS5-Unnamed_378
Caption: with increased granularity. We performed MEGENA on the transcriptomic data corresponding to each sex (**Tables S5**)  Table S5. Female ferrets: MEGENA network module composition, related to Figure 4
Genes (10): ARMC1, ATPSCKMT, DYNLL2, EIF4G2, EPC1, EPHX1, FAM13B, KLHDC4, MINK1, SHKBP1

Column: mmc6.xlsx-TableS5-Unnamed_379
Caption: with increased granularity. We performed MEGENA on the transcriptomic data corresponding to each sex (**Tables S5**)  Table S5. Female ferrets: MEGENA network module composition, related to Figure 4
Genes (10): C9orf85, CEMIP, COG2, HPS5, IGF2R, IREB2, MRPS6, SGTA, TRPC4AP, UBN1

Column: mmc6.xlsx-TableS5-Unnamed_380
Caption: with increased granularity. We performed MEGENA on the transcriptomic data corresponding to each sex (**Tables S5**)  Table S5. Female ferrets: MEGENA network module composition, related to Figure 4
Genes (70): ARMC10, ATG7, ATP5F1A, BCL7C, BRAP, BTG1, BUD23, C6orf120, CABLES2, DSC1, DTD1, DTYMK, DVL3, EBNA1BP2, EHD2, ETFB, EXOSC7, FABP4, ING1, KATNA1, LBHD1, LDHB, LRRC24, LSM4, MRPL11, MRPL16, MRPL9, MRPS16, MRPS7, NAA10, NDUFS6, NPM3, NUP210L, PCGF1, PIP4P1, POLE4, POLR2H, PPP1R7, PSMA4, PSMB1, PSMB6, PTN, PTPRA, PTRH2, RAB3C, RBBP4, ROMO1, RPH3AL, RPL10A, RPL13A, RPL19, RPL27A, RPL32, RPS11, RPS16, RPS17, RPS19BP1, RPS23, RPS3, SF3B5, SNRPN, SRSF9, TRMT112, WDR86, XRCC5, ZCCHC3, ZMAT1, ZNF135, ZNF239, ZNF32

Column: mmc6.xlsx-TableS5-Unnamed_381
Caption: with increased granularity. We performed MEGENA on the transcriptomic data corresponding to each sex (**Tables S5**)  Table S5. Female ferrets: MEGENA network module composition, related to Figure 4
Genes (66): AAMDC, ACAT2, ANKRD34A, ARHGEF7, BEX3, C17orf58, CBX3, CFAP36, COQ5, CWC27, DCTN3, DENND2A, DNAJC19, EEF1B2, EIF3H, EIF4EBP2, FERMT1, GJD4, GSK3A, HDDC3, HINT2, KDELR3, KLF12, LPP, LRRN4, LSM2, LSM5, LSM8, MED19, MIX23, MYOM2, NDUFAB1, NUDT15, PFDN4, PIN4, POLE3, POLR2I, POLR3GL, PP2D1, PSMD6, PTRHD1, RAB28, RCOR1, RDH14, RPL15, RPL22L1, RPL24, RPL26, RPL27, RPL36A-HNRNPH2, RPS18, RPS25, RPS27A, RPS27L, RPS3A, SARNP, SCUBE2, SLC44A3, SLC50A1, SMIM26, SNX2, TMEM181, TMEM65, TOMM7, WDR27, ZDHHC5

Column: mmc6.xlsx-TableS5-Unnamed_382
Caption: with increased granularity. We performed MEGENA on the transcriptomic data corresponding to each sex (**Tables S5**)  Table S5. Female ferrets: MEGENA network module composition, related to Figure 4
Genes (15): ARL4D, ATP5MC3, BOLA3, CFDP1, COMMD2, LRRC43, MED18, MRPL35, NDUFC1, NME1, PCBD1, PGAM2, PSMD7, SLC12A3, STK35

Column: mmc6.xlsx-TableS5-Unnamed_383
Caption: with increased granularity. We performed MEGENA on the transcriptomic data corresponding to each sex (**Tables S5**)  Table S5. Female ferrets: MEGENA network module composition, related to Figure 4
Genes (64): ABRACL, ADAM17, ALG2, ALG5, ANKRD27, ANP32B, BCAP29, BCKDHB, BTF3L4, C18orf21, C19orf44, CCDC15, CUTC, DCTPP1, DDX10, DECR2, DGUOK, DNAJC21, DNAJC8, EIF2A, EIF3M, ELOA, ELP4, ENOSF1, GTF2E1, GTPBP2, HIBADH, HMGB1, HSD17B6, HSPA14, JAGN1, KDM2A, KDM5C, MAU2, MED12, METAP2, MRPL22, MRPL44, MRPS14, MTFR1L, MTX2, NMRK1, NPM1, NUP54, OLA1, PCCA, PDHB, PI4KB, PIBF1, POLR1F, PRDX1, RBBP5, RIDA, RWDD1, SEC16A, SLBP, SNX5, SUCLA2, TEC, TMEM147, VDAC2, XRN2, ZNF277, ZSWIM8

Column: mmc6.xlsx-TableS5-Unnamed_384
Caption: with increased granularity. We performed MEGENA on the transcriptomic data corresponding to each sex (**Tables S5**)  Table S5. Female ferrets: MEGENA network module composition, related to Figure 4
Genes (42): ACBD6, ALDOC, CCDC22, DCUN1D4, EEF1G, EIF3I, EMC9, ERBIN, GET3, ILF2, ILKAP, IRF8, LMAN2L, LRRC63, MAPK1IP1L, MRM1, MRM2, MRPL27, NGDN, NIPSNAP1, NME6, NOP53, OGFRL1, PARK7, PCK2, PHB2, PPM1G, PQBP1, PRMT1, PSMC5, RBFA, RBM15B, RPL3, RPL7A, SERGEF, SF3B4, SPINT2, SURF1, TBL3, THNSL2, ZHX1, ZNF408

Column: mmc6.xlsx-TableS5-Unnamed_385
Caption: with increased granularity. We performed MEGENA on the transcriptomic data corresponding to each sex (**Tables S5**)  Table S5. Female ferrets: MEGENA network module composition, related to Figure 4
Genes (83): ACIN1, AGA, AKAP13, AKIP1, AMHR2, ANAPC16, APIP, APLF, ARID1A, ARIH1, ATP10D, ATXN7L1, ATXN7L3, BAZ2A, BMPR2, BRD4, CAMLG, CATSPER3, CBL, CCDC106, CCDC17, CCDC27, CNOT6L, COQ7, DARS1, DENR, DIP2B, DIPK1B, DLD, ERC1, EXOSC9, GCNT7, GLRX3, GPATCH8, HIVEP1, IAH1, IPMK, KANSL3, KDM5A, KRTCAP2, LCMT1, MAP3K9, MARF1, MARK2, MED13L, MRPL13, MRPL3, MRRF, NAA50, PAG1, PANK1, PHF21A, PKNOX1, PLEKHG5, POLR2G, POP7, PPA2, PRDM2, PVR, R3HDM2, RAB35, RASAL2, RBM23, RIOX2, RNF103, RNF111, RNF44, SAMD4A, SFR1, SIK3, SPEN, SPIRE2, SPMIP6, SZRD1, TRPS1, TUBA1A, UBP1, UBR4, UBR5, UNC119B, UPF1, WIPF2, ZNF282

Column: mmc6.xlsx-TableS5-Unnamed_386
Caption: with increased granularity. We performed MEGENA on the transcriptomic data corresponding to each sex (**Tables S5**)  Table S5. Female ferrets: MEGENA network module composition, related to Figure 4
Genes (34): ACVR2A, BTBD7, BTBD8, COMMD10, CREBBP, CRYL1, CYREN, DPY19L3, EP300, FH, GFUS, HARS2, IFT22, ITPA, KAT6A, KIZ, KLHL7, KMT5B, MRPL37, MRPL43, MRPL45, MRPS27, NDUFV1, OGA, PCCB, PCF11, PDCD2, PDE6D, RC3H2, STK16, TET3, THBS3, WDR70, ZNHIT3

Column: mmc6.xlsx-TableS5-Unnamed_387
Caption: with increased granularity. We performed MEGENA on the transcriptomic data corresponding to each sex (**Tables S5**)  Table S5. Female ferrets: MEGENA network module composition, related to Figure 4
Genes (35): AGO4, ASXL2, ATF7, ATXN1L, CDK6, CLCN5, CRAMP1, ELK4, EMSY, FAM168B, GARRE1, GRPR, INO80D, KDM7A, KLHDC10, LARP1, LCOR, MAP3K2, MAP4, NR2C2, PANK2, PHC3, PYM1, RFESD, STMN2, TAOK1, TNKS, TNRC6B, TRIM24, TTLL5, USF3, USP24, WASF2, ZBTB20, ZNF518B

Column: mmc6.xlsx-TableS5-Unnamed_388
Caption: with increased granularity. We performed MEGENA on the transcriptomic data corresponding to each sex (**Tables S5**)  Table S5. Female ferrets: MEGENA network module composition, related to Figure 4
Genes (34): AFF4, AKAP10, ARL6IP4, CPT1B, DRAP1, DYNC1I2, EID2B, EPG5, EVA1B, FAM76B, FRYL, HELZ, HYPK, KMT2E, LPGAT1, MED13, MED14, MIA3, MICOS13, MRPL34, NCOA6, NF1, OXLD1, PATL1, PCYT2, PDPK1, PEX7, RALGAPB, RPS12, SERPINB6, SMG7, UBE4A, UBN2, XRN1

Column: mmc6.xlsx-TableS5-Unnamed_389
Caption: with increased granularity. We performed MEGENA on the transcriptomic data corresponding to each sex (**Tables S5**)  Table S5. Female ferrets: MEGENA network module composition, related to Figure 4
Genes (12): ARNT, B4GALT5, BICRAL, BOD1L1, DDX17, GABPB2, KPNA6, NT5DC3, PBRM1, PIP5K1A, RELCH, SON

Column: mmc6.xlsx-TableS5-Unnamed_390
Caption: with increased granularity. We performed MEGENA on the transcriptomic data corresponding to each sex (**Tables S5**)  Table S5. Female ferrets: MEGENA network module composition, related to Figure 4
Genes (16): AAK1, AHSA1, CCT4, HSPA4, LIN54, M1AP, MED10, MORF4L2, PLEKHG2, RCN1, RPIA, SYCE1L, TIGD7, TMEM63B, TYW3, UBXN4

Column: mmc6.xlsx-TableS5-Unnamed_391
Caption: with increased granularity. We performed MEGENA on the transcriptomic data corresponding to each sex (**Tables S5**)  Table S5. Female ferrets: MEGENA network module composition, related to Figure 4
Genes (46): AIMP1, APEX1, CCT2, CCT8, CEP104, COPS4, COPS5, CPSF6, CSTF3, DIPK1A, DOLPP1, DPY30, DTWD1, EIF2S1, FBXO10, FNBP1, FYCO1, GFM1, KGD4, KRT10, KSR1, MAGOH, MFSD8, MRPL50, MRPS23, NAA20, NARS1, NUDCD2, NUTF2, PADI6, RARS1, RFX1, RHNO1, RPA3, RSL24D1, RSRC1, SFSWAP, SLC22A5, SLC25A32, SNRPF, SS18, SSBP1, UCHL3, UTP11, WASHC3, ZMPSTE24

Column: mmc6.xlsx-TableS5-Unnamed_392
Caption: with increased granularity. We performed MEGENA on the transcriptomic data corresponding to each sex (**Tables S5**)  Table S5. Female ferrets: MEGENA network module composition, related to Figure 4
Genes (12): DNAJC24, GTF2H5, LLPH, LYPLAL1, MED21, MRPL47, NDUFA5, NIPAL4, NLN, PSMC6, RBIS, SF3B6

Column: mmc6.xlsx-TableS5-Unnamed_393
Caption: with increased granularity. We performed MEGENA on the transcriptomic data corresponding to each sex (**Tables S5**)  Table S5. Female ferrets: MEGENA network module composition, related to Figure 4
Genes (16): BCL7B, CHCHD6, CISD1, DDX28, GRHPR, METTL22, NANS, PPIB, PSMA7, PSMD14, RAN, RPN1, SACM1L, SCCPDH, UAP1, ZNF79

Column: mmc6.xlsx-TableS5-Unnamed_394
Caption: with increased granularity. We performed MEGENA on the transcriptomic data corresponding to each sex (**Tables S5**)  Table S5. Female ferrets: MEGENA network module composition, related to Figure 4
Genes (10): CENPB, DCP2, MLX, NELFE, PTAR1, RC3H1, REST, TRAPPC2L, UBQLN2, YJU2B

Column: mmc6.xlsx-TableS5-Unnamed_395
Caption: with increased granularity. We performed MEGENA on the transcriptomic data corresponding to each sex (**Tables S5**)  Table S5. Female ferrets: MEGENA network module composition, related to Figure 4
Genes (18): BTF3, C19orf53, CHCHD3, COX5A, CPPED1, CSTF1, HNRNPU, MICOS10, MRPL51, MRPL57, NDUFB10, NKRF, PARP6, RPL23, RPS29, TIMM13, TOMM22, UXT

Column: mmc6.xlsx-TableS5-Unnamed_398
Caption: with increased granularity. We performed MEGENA on the transcriptomic data corresponding to each sex (**Tables S5**)  Table S5. Female ferrets: MEGENA network module composition, related to Figure 4
Genes (21): ANAPC11, EIF3K, FILIP1, IGBP1, MOB2, NHEJ1, PSMC4, RNASEH2A, RPL18A, RPL28, RPL8, RPLP0, RPS19, RPS5, RPS7, RPS8, SLC9A8, SNRPD2, STARD10, USE1, ZFAND2B

Column: mmc6.xlsx-TableS5-Unnamed_399
Caption: with increased granularity. We performed MEGENA on the transcriptomic data corresponding to each sex (**Tables S5**)  Table S5. Female ferrets: MEGENA network module composition, related to Figure 4
Genes (21): AFF1, AP1G1, ARL5B, CCNJ, DIAPH2, DTNB, EIF4G3, KCNE3, MAN1A2, MARCHF1, MCTP2, MORN4, NOG, OCRL, PIAS1, RNF38, SP1, SYNJ1, TRIP12, TRMT1L, ZMYND19

Column: mmc6.xlsx-TableS5-Unnamed_400
Caption: with increased granularity. We performed MEGENA on the transcriptomic data corresponding to each sex (**Tables S5**)  Table S5. Female ferrets: MEGENA network module composition, related to Figure 4
Genes (37): AAR2, ALDH18A1, ANKRD50, AZGP1, AZIN1, CC2D1B, COG5, CPEB2, CTSS, CYB5R4, DAAM2, DMAP1, DUSP4, EEIG2, EIF2D, FBXL5, GLRX, GLT8D2, L3MBTL2, LY96, MAB21L3, MED24, MMS19, NAMPT, OGG1, PALM3, PICALM, RB1CC1, RBM47, RNF146, SERINC4, SLC25A42, SNX10, TMEM120B, TSHZ1, VARS2, ZFP28

Column: mmc6.xlsx-TableS5-Unnamed_401
Caption: with increased granularity. We performed MEGENA on the transcriptomic data corresponding to each sex (**Tables S5**)  Table S5. Female ferrets: MEGENA network module composition, related to Figure 4
Genes (13): AFTPH, BACH1, BCL10, CYRIA, DIS3L2, DNMT3A, GPR141, IGSF6, KIF16B, TTC39B, TXNRD2, WTAP, ZNF76

Column: mmc6.xlsx-TableS5-Unnamed_402
Caption: with increased granularity. We performed MEGENA on the transcriptomic data corresponding to each sex (**Tables S5**)  Table S5. Female ferrets: MEGENA network module composition, related to Figure 4
Genes (33): ADCY3, ATP8B2, CDK5RAP2, CPLANE2, CYRIB, DVL2, FHIP2B, GEMIN4, HACD1, IRGQ, KDM5B, LSM6, MAB21L1, MAVS, MMADHC, MYO1C, OSTC, PC, POMT2, PSMA6, S1PR1, SAP30, SH3BGRL, SMNDC1, TM9SF2, TMEM50A, TMX1, TOR2A, TULP3, YAP1, ZNF3, ZNF584, ZNF875

Column: mmc6.xlsx-TableS5-Unnamed_403
Caption: with increased granularity. We performed MEGENA on the transcriptomic data corresponding to each sex (**Tables S5**)  Table S5. Female ferrets: MEGENA network module composition, related to Figure 4
Genes (14): ATP13A3, GPCPD1, LCN12, NIPBL, PCGF2, PDLIM5, PPP1R12A, PPP2R5A, PTPRC, SLC35A3, ST8SIA4, STAG2, WASHC4, ZDHHC13

Column: mmc6.xlsx-TableS5-Unnamed_404
Caption: with increased granularity. We performed MEGENA on the transcriptomic data corresponding to each sex (**Tables S5**)  Table S5. Female ferrets: MEGENA network module composition, related to Figure 4
Genes (79): ACVRL1, AIFM2, APBA3, ASIC1, ATP13A2, BPI, BRCA1, BTD, BTG2, C1QB, C1QC, CCDC141, CENPH, CERCAM, CES2, CHD5, CLCN7, CLMP, CPVL, CREB3, DHRS11, DNAH7, DOCK1, DUSP18, ELOVL1, EMC4, EZH2, FAM171A1, FN1, HEXB, HTR7, IMMP2L, L3MBTL4, LEPROTL1, LRP8, M6PR, MACROH2A1, MAP3K11, MATCAP2, MATK, MGAT5B, MITF, MPEG1, MRAS, MRPS11, MYL11, NACC2, NAGK, NOD1, NR1H3, PDE8B, PDS5B, PITPNA, PM20D2, PPIF, PTPRO, PYCARD, RAB31, RNF217, RRAS, RYR1, SDHA, SESTD1, SLC11A1, SLC37A2, SLC66A1, SMPDL3A, SNX33, ST3GAL5, SYNDIG1L, TMEM263, TMEM37, TPP1, TRIO, TTLL8, USP48, YIF1A, ZKSCAN5, ZNF583

Column: mmc6.xlsx-TableS5-Unnamed_405
Caption: with increased granularity. We performed MEGENA on the transcriptomic data corresponding to each sex (**Tables S5**)  Table S5. Female ferrets: MEGENA network module composition, related to Figure 4
Genes (89): ABR, ACVR1B, ADAP1, ADSL, ARF3, ARL8A, ARMCX6, ATP2C2, ATP6V0D1, BCCIP, BCKDK, CA11, CEBPZ, CERS4, CNDP2, CPN1, DBNDD2, DEDD, DGLUCY, DLST, DNASE1L1, DOLK, EIF2AK2, EIF3J, EMILIN2, ENO1, EPCAM, F13A1, FAM133B, FPGT, GSR, HFE, HS1BP3, INPP5K, LATS2, LRRC25, MICALL2, MLLT11, MOB3B, MSI2, MTF2, NAP1L2, NAP1L3, NDUFAF1, NFATC2IP, NR1D2, NR1I3, NSMCE4A, ORC5, PADI2, PCYT1A, PDZD8, PFKFB3, PGK1, PLOD1, PNKD, POC5, POP5, PPFIBP2, PRR13, PSAP, PXDC1, PYGO1, RAB1B, RASSF4, RIT1, SANBR, SLC16A13, SOCS5, SQLE, SRD5A3, SRFBP1, SRPK2, SRSF3, TBC1D2, TLCD3A, TMEM156, TMOD3, TRAPPC6B, TTC21A, TULP4, VLDLR, ZBED5, ZEB2, ZFP82, ZNF215, ZNF329, ZNF569, ZNF846

Column: mmc6.xlsx-TableS5-Unnamed_406
Caption: with increased granularity. We performed MEGENA on the transcriptomic data corresponding to each sex (**Tables S5**)  Table S5. Female ferrets: MEGENA network module composition, related to Figure 4
Genes (32): ACER3, ACSL5, AIF1, ANXA7, ATP6V0B, ATP6V1A, ATP6V1C1, ATP6V1H, COA1, COP1, ERO1A, GNG12, GNPTAB, GPHN, IL17RD, LYZ, NMB, OBSL1, PAPSS1, PLEKHB2, RBM14, RNF144B, RTL5, RTN4RL1, SIRT4, SLC16A7, SNX7, SPATA6, SUCLG1, ZFAND5, ZNF662, ZSCAN26

Column: mmc6.xlsx-TableS5-Unnamed_407
Caption: with increased granularity. We performed MEGENA on the transcriptomic data corresponding to each sex (**Tables S5**)  Table S5. Female ferrets: MEGENA network module composition, related to Figure 4
Genes (55): ABCC3, APP, ARHGEF10L, CAMSAP2, CD93, CHN2, CMBL, CTSZ, CXCL13, CYFIP1, ERG28, ERMP1, FKBP5, GAA, GALNS, GBA1, GLB1, HORMAD1, HSPBAP1, ITGA9, KDELR1, LRPAP1, LRRC8C, MAPK11, MERTK, MGAT4B, MID2, MYL5, NAAA, NPL, NRP2, OGFOD3, PACS2, PARP3, PATZ1, PLBD2, PLD3, PNPLA6, PPIC, PTGES2, RRP1B, SCPEP1, SHTN1, SLC29A3, SLC38A10, SLC38A12, SLC49A3, STEAP3, SUMF1, SURF4, TMEM106C, TRIM47, TUBB6, TXNRD1, ZFP69B

Column: mmc6.xlsx-TableS5-Unnamed_408
Caption: with increased granularity. We performed MEGENA on the transcriptomic data corresponding to each sex (**Tables S5**)  Table S5. Female ferrets: MEGENA network module composition, related to Figure 4
Genes (12): ABHD3, ADAP2, CFP, CIAO2A, EPS8, IL17RE, LRP3, MFSD1, MYOM1, NCEH1, NPC2, SLC4A11

Column: mmc6.xlsx-TableS5-Unnamed_409
Caption: with increased granularity. We performed MEGENA on the transcriptomic data corresponding to each sex (**Tables S5**)  Table S5. Female ferrets: MEGENA network module composition, related to Figure 4
Genes (25): C4BPA, CD163, CFAP100, CLEC4G, COLEC12, CUBN, DAB2, EFEMP1, LIMA1, LYVE1, MAMDC2, MARCO, MLXIPL, MRC1, PCDH19, PDGFC, PLTP, PMP22, SELENOP, SLC13A3, STAB1, STXBP1, TIMD4, TNS1, VSIG4

Column: mmc6.xlsx-TableS5-Unnamed_410
Caption: with increased granularity. We performed MEGENA on the transcriptomic data corresponding to each sex (**Tables S5**)  Table S5. Female ferrets: MEGENA network module composition, related to Figure 4
Genes (10): CEP19, CLK4, COX10, DAG1, DPP3, E2F4, NELFCD, TIGD4, WDR81, ZFP36L2

Column: mmc6.xlsx-TableS5-Unnamed_411
Caption: with increased granularity. We performed MEGENA on the transcriptomic data corresponding to each sex (**Tables S5**)  Table S5. Female ferrets: MEGENA network module composition, related to Figure 4
Genes (55): AP5Z1, ARV1, BEND6, BGLAP, BOP1, CAPN15, CBFA2T3, CCR10, CILP2, DAZAP1, DFFB, DOT1L, DUS3L, DVL1, FAAP100, FAM222B, FAM43A, FBXL18, FKRP, GID4, GPSM1, HGH1, IGFALS, LMNB2, LRFN3, MARCHF9, MBD3, MEGF6, MIB2, MLLT1, MRI1, NAPRT, NSUN5, NUMBL, PELP1, PHF2, POGK, POLRMT, PROP1, PRR7, SDHAF1, SH2B1, SHARPIN, SNAPC4, SRM, TIPRL, TOX2, TREX2, TRIM27, TRMU, TYSND1, ZDHHC8, ZFP3, ZNF219, ZNF322

Column: mmc6.xlsx-TableS5-Unnamed_412
Caption: with increased granularity. We performed MEGENA on the transcriptomic data corresponding to each sex (**Tables S5**)  Table S5. Female ferrets: MEGENA network module composition, related to Figure 4
Genes (28): ARHGAP4, ARID3B, COPZ1, CRELD2, CRTC2, FBXL19, FITM1, FZR1, LRFN1, LSP1, MRTFA, NLK, NPEPL1, OCIAD1, P2RY8, PANX2, PHF6, PLEC, PRR14, RCSD1, SDF2L1, SIPA1, SSH3, TMC6, TMC8, TUBGCP2, XRCC3, ZFPM1

Column: mmc6.xlsx-TableS5-Unnamed_413
Caption: with increased granularity. We performed MEGENA on the transcriptomic data corresponding to each sex (**Tables S5**)  Table S5. Female ferrets: MEGENA network module composition, related to Figure 4
Genes (11): BICRA, CCDC102A, KDM4B, MAPK8IP1, MXD4, NCOR2, NPTXR, PIP5K1C, SNTB1, SREBF2, ZNF23

Column: mmc6.xlsx-TableS5-Unnamed_414
Caption: with increased granularity. We performed MEGENA on the transcriptomic data corresponding to each sex (**Tables S5**)  Table S5. Female ferrets: MEGENA network module composition, related to Figure 4
Genes (24): AHDC1, ANKRD13D, BEGAIN, C2orf68, CBX2, CXXC5, DCAF15, E2F6, EGR3, ENTREP3, GRAMD4, KDM8, KLC3, MON1A, NR2F6, PBXIP1, PLD4, SCAMP4, SLC25A25, SLCO4A1, TCF3, TMEM132A, TP73, UNG

Column: mmc6.xlsx-TableS5-Unnamed_415
Caption: with increased granularity. We performed MEGENA on the transcriptomic data corresponding to each sex (**Tables S5**)  Table S5. Female ferrets: MEGENA network module composition, related to Figure 4
Genes (9): FNBP4, KBTBD2, LACTB2, ODR4, POLI, PROSER1, SREK1, TIAL1, ZC3H7A
